Gene lists read by software from the paper's tables and supplementary files (Rummagene). Names were converted to human gene symbols, whatever the organism studied; row order is not kept.

Genes (5): BAIAP3, IFI44, MRC2, TRIM21, XKR6
Column: mmc4.xlsx-Fig_4d-Unnamed_3

Genes (6): BAIAP3, CXCL10, IFI44, MRC2, TRIM21, XKR6
Column: mmc4.xlsx-Fig_4e-Unnamed_2

Paper: PMC12136849
